Source: Rummagene, which extracts columns of genes from supplementary tables. Genes are given as human symbols even where the study used another organism, and not in the table's order.

Genes (18): ADM, BTN3A2, CHI3L1, GDF15, IL18, IL27, IL4R, IL6, PGF, PI3, PLAUR, RETN, SLAMF7, TFF3, TNFRSF10A, TNFRSF10B, TNFRSF11A, TNFRSF1B
Column: EHF2-11-3530-s001.docx-0-TNFRSF14

Genes (22): AGRP, CA9, CCL3, CD27, CD4, CTSL, DKK1, DLL1, EPHA2, HAVCR1, IGF1R, MSLN, NECTIN4, PDCD1LG2, SDC1, TGFBR2, TNFRSF19, TNFRSF6B, TNFSF13, VEGFA, VSIG2, XCL1
Column: EHF2-11-3530-s001.docx-0-SPON2

Genes (23): AREG, CD28, CD70, CD83, CEACAM5, CKAP4, CLEC4D, CLEC6A, CLEC7A, CXADR, CXCL13, DPP10, IL10, IL12RB1, KLRD1, KRT19, LAMP3, LILRB4, MILR1, NCR1, TNFRSF4, TREM1, WFDC2
Column: EHF2-11-3530-s001.docx-0-CD160

Paper: PMC11631355
